Source: Rummagene, which extracts columns of genes from supplementary tables. Genes are given as human symbols even where the study used another organism, and not in the table's order.

Genes (260): ACD, ADRB2, AMD1, ANKRD13D, AOAH, APAF1, APH1B, APLP2, APRT, ARID1A, ARL4A, ARRB1, ARRDC3, ATP5F1D, B2M, B3GNT5, BAHCC1, BCL2A1, BHLHE40, BRAT1, BRF2, BTG1, C12orf57, CAPN7, CBX4, CCDC71L, CCNG2, CD93, CDC25C, CDC40, CDK13, CDK5, CDKN1B, CDT1, CEBPA, CEBPB, CHKA, CHST11, CHSY1, CIRBP, CISH, CITED2, CLEC2D, CRACR2B, CSK, CXCR4, CXorf65, DDIT4, DDX6, DOCK8, DRAP1, DUSP3, DUSP6, EIF1, EIF4EBP3, ELMO1, ENKD1, ERCC1, ETS2, FAM220A, FAM43A, FES, FKBP5, FOS, FOSL2, FOXN2, FOXO4, FUCA2, GAB3, GADD45B, GFI1, GLUL, GPCPD1, GPX1, GRK6, GZF1, H1-2, H1-3, H1-4, H2AC11, H2AC12, H2AC13, H2AC14, H2AC15, H2AC17, H2AC20, H2AC21, H2AC6, H2AC7, H2BC11, H2BC12, H2BC13, H2BC14, H2BC15, H2BC17, H2BC21, H2BC3, H2BC5, H2BC9, H3C10, H3C12, H3C3, H3C4, H3C7, H4C11, H4C12, H4C3, H4C4, H4C5, H4C9, HERC1, HIPK1, HIPK3, HLA-E, HMGB2, HOXA1, ICAM1, ID2, IFI6, IKBIP, IKZF1, IL10RB, IL18RAP, IL1RAP, IL2RG, INKA1, IRF1, IRF2BP2, IRF2BPL, IRS2, ITGA4, ITGA5, JADE2, JUNB, KATNA1, KCMF1, KCNK5, KDM3B, KLF10, KLF13, KLF16, KMT2E, KMT5B, LAIR1, LMO2, LOXL3, LPIN2, LRRC14, LRRC24, LYL1, MAN2A2, MAP3K5, MAPKAPK3, MAT2A, MAZ, MCEE, MCRIP1, MICA, MPHOSPH10, MRPL11, MS4A7, MTFR1L, MYCBP2, MYLIP, MYO1F, N4BP2, NAGK, NAT9, NHERF1, NQO2, NRROS, NXT1, OGFRL1, ORC3, PCBD2, PER1, PGLS, PIDD1, PIGU, PIGX, PIK3CD, PIM1, PLCB2, PLEK, PNPLA2, POLR2E, PRDM10, PSMB8, PSMB9, PSTPIP1, PTGER4, PTMA, PTP4A2, PTPN6, RAB20, RARS2, RASA3, RCAN3, RCSD1, REPIN1, REV3L, RFX7, RMI2, RNF19B, RNF44, RPLP2, RTN4, SAT1, SDE2, SDSL, SELPLG, SERPINB1, SERTAD2, SIGIRR, SKI, SLC38A12, SLC4A2, SLC61A1, SMAD6, SNTB1, SNX20, SORL1, SPI1, SPRY2, SRA1, STIM2, STING1, SWSAP1, TAP1, TAP2, TENT5A, TFAM, TLE3, TMEM134, TMEM170B, TMEM259, TMEM65, TMSB10, TMSB4X, TNFRSF10D, TNRC18, TOB1, TRIM69, TUBA1A, TUBA1C, TXNIP, UBA7, UGP2, USP4, VAMP1, VAMP2, VAV1, WASF1, WSB1, YPEL2, ZFP36L2, ZNF250, ZNF263, ZNF592, ZNF710
Column: 13059_2020_2030_MOESM4_ESM.xlsx-Query1-Gene_Name
Caption: Additional file 4:Table S4. Differential expression of genes (267) affected by PML-RARα in PR9 cells

Paper: PMC7212609
